Source: Rummagene, which extracts columns of genes from supplementary tables. Genes are given as human symbols even where the study used another organism, and not in the table's order.

Genes (7): BRAF CCNI EGFR FGF19 FRS2 GREB1 LZTS1
Column: v1.xml-Table_2-mRNA_marker; v1.xml-Table_4-mRNA_marker

Paper: PMC4121486
